Gene lists read by software from the paper's tables and supplementary files (Rummagene). Names were converted to human gene symbols, whatever the organism studied; row order is not kept.

Genes (7): ELF1 ERG ETV4 ETV6 HNF4A SPDEF SPI1
Column: v1.xml-Table_2-Subgroup

Genes (10): EFNA2 ELF3 ERG ETS1 ETV1 ETV4 ETV6 FLI1 SPDEF SPI1
Column: v1.xml-Table_2-Members

Paper: PMC4086824
